Paper: PMC8777580
Source: Rummagene, which extracts columns of genes from supplementary tables. Genes are given as human symbols even where the study used another organism, and not in the table's order.

Column: 12672_2021_Article_417.nxml--Gene
Caption: 2.0–8.0 × **1**  Sequence of primers used in the qRT-PCR assayβ actinGUSBTCF21MMP8MMP9MMP2MMP14VIMKISS-1TIMP-1
Genes (8): MMP9, MMP14, TCF21, MMP2, GUSB, TIMP1, MMP8, VIM
